Gene lists read by software from the paper's tables and supplementary files (Rummagene). Names were converted to human gene symbols, whatever the organism studied; row order is not kept.

Genes (6): IL10 IL13 IL17A IL4 TNFRSF13C TNFSF13B
Column: main.nxml-Table_2-Gene

Paper: PMC10801656
